Source: Rummagene, which extracts columns of genes from supplementary tables. Genes are given as human symbols even where the study used another organism, and not in the table's order.

Genes (12): AOC1 ASIC2 CSNK2A1 DAO HECW1 LASP1 MAPK1 NEDD4 PICK1 PLAU SMG6 STX1A
Column: 41598_2019_48307_MOESM2_ESM.xlsx-Data_File_2-Unnamed_3
Caption: collected known and computationally predicted PPIs of these targets of acetazolamide and queried the DisGeNet**2**  Dataset 2

Paper: PMC6722087
